Paper: PMC3731278
Source: Rummagene, which extracts columns of genes from supplementary tables. Genes are given as human symbols even where the study used another organism, and not in the table's order.

Column: pone.0070442.s005.docx-0-up-regulation
Caption: miR-182 were identified; 24 genes were upregulated and 17 genes were downregulated by ATO (**Table S4**)  List of potential target genes of miR-182 in PC3 cells. miR-182 target genes were selected on the basis of microarray dataset and predicted based on Targetscan and Pictar program analyses.(DOCX)  Click here for additional data file
Genes (24): TP53INP2, FOXQ1, ANTXR2, KLF13, MAP1LC3B, PRDM1, CCDC92, FOXF2, YWHAG, VAT1, GK, TMEM50B, ZFP36, ATXN1, SH3BGRL3, INSIG1, KLF7, HOOK3, PPP1R2, SHC4, ACVR1, BHLHE41, CELSR1, SLC1A1

Column: pone.0070442.s005.docx-0-down-regulation
Genes (17): FRMD4A, BCL2, ELL, BNC2, MCMBP, RAB23, CHST10, ADGRL2, AMOTL2, ZNF280B, SH3BP4, IGF1R, RFTN1, TBX1, AGO1, ARL4C, ELL2
